Paper: PMC12723191
Source: Rummagene, which extracts columns of genes from supplementary tables. Genes are given as human symbols even where the study used another organism, and not in the table's order.

Column: BMRI-2025-2356842.nxml-Table_1-Target
Genes (101): PKM, CRIPTO, SIRT2, CREB1, TUSC2, LCN2, SGTA, ROCK2, MYH9, PAK5, CLN5, SIRT6, WEE1, SP1, YAP1, TCF3, ERCC1, VIM, CCND3, ISG15, SOX4, TRIP6, TLR3, SIN3A, IGF2, E2F3, PTK2B, WWC1, ERCC4, BRD4, PDK1, CYP11B2, SEMA4C, PEG10, SESN2, TRPC5, PLAGL2, GNAI2, CDK8, CDK6, HOXD11, USP10, FBLN5, PTK2, LIMK1, EGR1, ZFX, HDAC4, SOX12, RUNX3, TWIST2, MACF1, RARA, PAX5, PLLP, FOXK1, RPRD1B, DEK, CPT1B, ATG7, KLF12, RHBDD1, NFIB, KDM2A, KDM6B, PTEN, SOX9, TMEM40, IGF2BP2, SIRT1, BMP2, THBS1, SDC3, LIPH, ROBO4, EGFR, DNMT3A, SOX13, FOXP4, S100A1, APOBEC3B, GIT1, E2F2, BMPR2, CCR7, NLRP3, MACC1, H2AX, TERT, TNFAIP3, ADGRA2, TBL1X, SNIP1, FOXC1, RMND5A, EZH2, KDR, CCN2, TP53, MCU, EIF4EBP1
